Paper: PMC11045204 (part 1 of 2)
Gene lists read by software from the paper's tables and supplementary files (Rummagene). Names were converted to human gene symbols, whatever the organism studied; row order is not kept.

Column: tjb-47-06-393.nxml-Table-Expression
Genes (17): METTL21A RTEL1 EXOG IRF7 ZNF566 MED17 POLR2J3 YTHDC2 MMP17 FAM228B SENP2 PPP2R2A NIPA1 SPIRE2 SURF4 TRIM34 GATAD2A

Column: tjb-47-06-393_1_Table_S2.xlsx-S2-Unnamed_1
Genes (20): OAS1 RIGI IFI35 STAT1 IFI6 IRF9 EIF2AK2 MX1 IFIT5 HERC5 ISG15 IFIH1 DDX60 PARP9 USP18 STAT2 IFIT3 OAS3 IRF7 IFIT1

Column: tjb-47-06-393_1_Table_S3.xlsx-S3A-S3A_SARS-CoV-2_lung_DEGs
Genes (520): TCIM CIB1 INPP5E JADE1 HSPA2 TERF2IP TP53I11 SMIM11 CBS FAU BCL2A1 CDKN2C SMARCD1 NOP53 PPP1R8 TNFSF12 IFIT3 ABHD15 DYNLT2B RAD17 FABP5 NSMF RALY MARVELD1 MB NTRK3 RSPRY1 DOCK10 RNF185 FHIP1B DUSP4 MAP3K9 GHDC LAMB1 LAPTM4B SNX8 DAZAP2 HNRNPH1 ABHD2 FGA FBXO41 EIF2AK1 NDUFB3 PLEKHG2 THOP1 FAM228B IFIT5 PCED1B MRPL32 RREB1 PPP2R2A MRPL16 PSME3 NPC2 C19orf33 ETS2 SLC75A1 HLA-C LPIN1 EEF2KMT STARD3 PIK3R4 PLEKHM1 CHFR TNIP2 ATP13A1 PUM3 H2AJ MCOLN1 TST SURF4 HCN2 PLSCR1 NME2 USP25 CWC15 NUAK2 DEMA1 TGM2 RAD54L HERC5 IFIT1 CHMP4B ACACA SARNP SLC38A6 CXCL8 CA9 EDN1 GSDME CKAP4 TP53I3 JARID2 SAT1 LSM6 MTA3 HERC2 NIFK TRIM25 ZNF566 TMEM79 FDXR PGPEP1 DMPK RBM19 AKAP12 POMT2 PEX39 MED15 SLTM DIS3L EXOG CYB5A ZNF250 RRBP1 TMEM59L LTA4H YTHDC2 RANBP1 SENP2 BTBD10 RPS10 CFAP97 EIF2AK2 CXCL2 ABCB8 HERC6 TRIP6 TEKTIP1 MBNL1 TSC22D3 MZF1 AMD1 HSD11B1L LRRC20 BRK1 ARL4C LARS2 FGB NKIRAS2 THBD OAS3 NIPA1 TMEM97 TXNRD2 SEC31A CAV2 GPANK1 QSOX1 BEX3 CTSA ADCK5 CEBPD APLP2 PDCD11 PDHX CETN3 PIGH NIF3L1 TOMM5 IFITM1 CEACAM19 BCCIP STOML1 KLC1 RARRES1 SAMD9 HR ASCC2 TERF1 PEX6 CERS2 CAMKK1 BABAM2 TGFBR2 ECSIT MAP3K11 MRPL2 PRDX6 AREG SNAPC1 IER3 STAT2 TCP1 LBH HELZ2 RTN4R MORC4 TRIM4 STIP1 SHFL ARL6 STAT1 DDX27 SLC37A3 UQCRB CDCA5 DPY19L3 TIGD2 NNT AJUBA MTX1 RUVBL1 OPA1 RAP1GAP NEIL2 MMP17 GATAD2A LTV1 EFR3A IRF9 ZNF584 RPL7 EEIG1 EIF3F NSMCE1 TRAF5 GLP2R POLR2J3 HEXD MTRFR HMCES MRM2 IGF1R TGFB1I1 SP100 SAMHD1 UROD CLSTN1 TIMP4 LOC128706665 COL5A2 ALG1 ICAM1 MRPL57 SH2D3A SULT1A1 NPC1 PSMC3IP ABHD11 PLK2 STAT3 TRIM14 HDAC5 NDUFAF4 NPIPA9 DYNC2I1 RRS1 RUSF1 LAP3 TNFRSF10D FUOM SENP6 PDIA3 MAPK8IP3 RHOB USP40 POLR2G FXN CASP7 ARF6 AHNAK ACOT8 FMC1 SPA17 WRN TMEM164 BCAM ARPC4-TTLL3 EDEM2 PSIP1 RPLP1 BANF1 MFSD8 PRAME NDUFA2 CXCL3 EIF3L P3H3 PHF21A GNL3L LGALS3BP ACTG1 SSB PTTG1IP SLC25A20 PVR NAAA ATP8B4 PAIP1 PTPRM MRPL53 CUL5 MRPS18B TDRD7 HNRNPAB DGCR6L LRRC28 GRAMD4 CDH1 GPRC5A BBIP1 SMARCA5 CSGALNACT1 HSPA5 PDCD6 CDC42BPB IFITM3 GTF2E1 TNK2 SPIRE2 SNORC CARHSP1 VCF2 MEPCE ARL3 CP COPRS GPCPD1 HSPH1 ZNF274 ANG NPIPA1 SERPINA3 TYMP CHST3 METTL21A COQ4 LRFN4 PDK4 ATP9B HMGN1 SAFB PTBP2 ADI1 NOP58 GUCD1 RIGI SKP2 IFT172 IDS RPL29 IFI27L1 KDM1A RHOBTB2 ESF1 PSME2 MCFD2 EXD2 PACSIN3 CLDN1 DPP7 DDX60 ATMIN EIF1AD RBM4 VAMP2 SLFN11 HLA-E PSME1 CA12 HOMER3 IRF7 DHX36 TP53BP2 DNAJC14 SRSF1 CMTR1 SHC1 MED17 PDRG1 AGR2 USP18 C3 ZZEF1 C1R RTEL1 PDIA4 MED20 OSGIN1 PPP1R16A CCL20 BCL2L1 CDK5 PITPNA SUSD2 EXO1 SLC6A6 ARF3 FANCI ISG15 IFI35 POLE4 PAQR5 ARPC4 PCCB ELOC SMARCA1 CHTOP CD40 AMIGO2 TSR1 RPL7A KRT18 COX14 KLHL21 GARIN5A STK16 UAP1L1 MYCBP2 GLOD4 FRAT2 MX1 RPSA CHTF8 RIC8A DOK1 RBMX RBP4 ID1 NCKIPSD CXCL1 TPX2 KRT4 PNMA2 ATP9A DNAJC13 SP110 PSRC1 IL4R DNAAF10 IFI27 NTMT1 MAPKAP1 RNH1 PARP14 BCL9L RPL39 IGFBP3 MDK MSH6 TPRG1L RHEB SNRPC SGK2 NFKBIA HSP90B1 PLIN2 ZNF219 FA2H GNB3 DTX3L YARS1 COCH LOC122513141 NACC2 STAU1 STIM1 CTDNEP1 RNF149 PRPF40B RSRP1 PARP9 G2E3 FN1 VRK3 CIT CERK SQSTM1 GALNT11 CDC42BPA CNBP NPTX1 COQ5 CYP24A1 FNBP4 CRTC1 VEGFA EIF4G3 KRT8 RNF10 BRD7 OAS1 SPSB3 CXCL5 ZBTB4 ARF5 IFI6 SULT2B1 TAP1 DDX60L CZIB NFYC GPR137 LAMC2 PAPPA ZNFX1 LDHA RNF121 FIZ1 HEXA CCDC150 IFIH1 NCAPG2 RPL32 UBE2L6 DNAJC16 LSS TRIM21 DKK1 MYO1E EMD OCRL NDUFB2 PHAX NAGK RPS7 TRIM34 TCN2 AMH

Column: tjb-47-06-393_1_Table_S3.xlsx-S3A-Unnamed_5
Genes (518): RIC8A CBS IFI27L1 DDX27 GTF2E1 NPIPA1 SKP2 STAU1 PARP14 ARF6 CCDC150 RRBP1 GPANK1 DAZAP2 TIMP4 CHMP4B LAMC2 SHC1 PSRC1 STK16 CDKN2C SURF4 HSD11B1L PHF21A HNRNPAB RAP1GAP PDCD6 IFIH1 PLEKHG2 STIM1 SEC31A PTPRM LTV1 SNX8 PIGH DDX60L FABP5 MED15 DNAJC13 H2AJ ZNF250 GPCPD1 TNIP2 CP CHST3 TMEM59L FA2H RNF149 PACSIN3 POMT2 AHNAK OPA1 RHOBTB2 GATAD2A MZF1 CHTOP EDN1 SLC38A6 DOK1 TRIM25 PLEKHM1 TGFB1I1 NPC1 TAP1 CAMKK1 SNRPC ANG TRIM21 PEX39 PDIA3 TNFSF12 MCFD2 USP25 SP100 IER3 NTMT1 CERS2 CXCL8 ARF5 PRDX6 ARF3 FMC1 MYCBP2 CEBPD KLC1 SAFB NPC2 BABAM2 PAQR5 JARID2 ISG15 GLOD4 DKK1 DPY19L3 RPS7 RPLP1 HEXA DGCR6L EXOG VRK3 ATP9B RSRP1 STAT3 ID1 FGA SHFL CTDNEP1 NTRK3 NAAA SNORC MEPCE MYO1E ZNF584 PRAME CIB1 TRIP6 FBXO41 GSDME SAT1 ETS2 RHEB KLHL21 LDHA SSB CKAP4 MSH6 CZIB ZNF219 DYNC2I1 GNL3L CFAP97 IFIT3 CIT NDUFB3 CASP7 BCL2L1 SAMD9 PDIA4 TNFRSF10D TP53I3 CARHSP1 CXCL3 NFKBIA BRK1 ECSIT ZNFX1 CDCA5 RIGI PLSCR1 PDCD11 RUSF1 CYP24A1 MBNL1 TCP1 KRT18 NIFK IL4R TXNRD2 LBH RPL39 EIF1AD EEIG1 PGPEP1 SARNP LGALS3BP ZZEF1 LAPTM4B QSOX1 LSM6 HR MTA3 CXCL1 TPRG1L DTX3L CYB5A PSME3 PEX6 OAS3 UROD LPIN1 RHOB ZBTB4 EIF2AK1 IGF1R RBMX AMH KRT8 CSGALNACT1 LSS ASCC2 ACACA COPRS ATP13A1 OAS1 PAIP1 SPA17 MRPL32 YTHDC2 HSPA5 HELZ2 ARL4C IFITM3 TEKTIP1 SRSF1 STOML1 RNF121 RUVBL1 HEXD IDS RPL7A EIF2AK2 MRPL16 BANF1 HDAC5 ARPC4-TTLL3 BEX3 GUCD1 ZNF566 HERC6 SMARCA5 TMEM79 PARP9 PLK2 BBIP1 C19orf33 VCF2 SNAPC1 MFSD8 ARPC4 TNK2 ABHD2 NDUFB2 BCCIP LARS2 AREG YARS1 MARVELD1 EDEM2 MRPL2 NCKIPSD NPTX1 HMCES METTL21A CA9 CUL5 UQCRB VAMP2 FDXR FGB HERC2 PPP1R8 CCL20 PUM3 AMD1 USP18 LRRC20 CETN3 SGK2 IGFBP3 GALNT11 CDK5 LRFN4 CLSTN1 FHIP1B PDHX RBM4 OSGIN1 LAP3 EIF3F PSME1 HSPH1 NCAPG2 ABHD11 HERC5 COCH CDC42BPA EXD2 ALG1 SLFN11 RPL7 DDX60 JADE1 TRAF5 NDUFA2 RAD54L UBE2L6 MED20 SP110 RPS10 CXCL2 PLIN2 RARRES1 RRS1 RSPRY1 MRPL57 TP53I11 CMTR1 CHFR BRD7 FANCI MX1 NSMF MRPS18B PCED1B NNT PTBP2 FIZ1 SMARCA1 PAPPA STAT2 NIPA1 IFIT5 MMP17 HSPA2 SPIRE2 RPL32 HCN2 PDRG1 CWC15 RAD17 RBP4 MRPL53 RNF185 SENP2 EFR3A MTX1 HLA-E NIF3L1 CXCL5 ATP9A MDK GPRC5A FAM228B AMIGO2 TOMM5 ADI1 IFITM1 TGM2 TP53BP2 NFYC RNH1 PPP2R2A SMIM11 CNBP ACOT8 CEACAM19 RANBP1 ABCB8 CD40 PTTG1IP TSC22D3 ELOC INPP5E USP40 PNMA2 IFI27 SLC6A6 C3 MAP3K11 TRIM34 FUOM SULT2B1 LAMB1 SMARCD1 SULT1A1 IRF9 EMD ESF1 TERF1 ABHD15 KRT4 VEGFA RPSA SERPINA3 CDC42BPB POLE4 ZNF274 POLR2J3 BCL2A1 POLR2G THBD BCAM BCL9L ADCK5 CAV2 LTA4H RREB1 C1R ATMIN DIS3L TMEM97 SLC25A20 DNAJC16 PSME2 PITPNA NDUFAF4 TYMP HOMER3 AGR2 MCOLN1 ARL6 NME2 PRPF40B NUAK2 SUSD2 HMGN1 IRF7 P3H3 MRM2 TMEM164 COL5A2 G2E3 FN1 TCIM DNAAF10 NAGK IFIT1 SQSTM1 TPX2 DYNLT2B DMPK CTSA EIF4G3 LRRC28 TRIM14 MED17 NACC2 TGFBR2 RTEL1 DHX36 HLA-C FAU STARD3 RALY FXN SLC37A3 FNBP4 CA12 APLP2 SAMHD1 SENP6 COQ4 MORC4 NSMCE1 AJUBA GARIN5A PSIP1 EIF3L TST DEMA1 SLTM CLDN1 EXO1 PVR THOP1 IFT172 STIP1 PHAX UAP1L1 IFI35 RNF10 AKAP12 MAP3K9 TIGD2 GPR137 NOP58 GRAMD4 CERK OCRL SPSB3 NEIL2 MAPK8IP3 PSMC3IP MB CHTF8 COQ5 RTN4R DUSP4 TCN2 TERF2IP TSR1 STAT1 CDH1 RBM19 DPP7 NKIRAS2 SH2D3A DOCK10 PIK3R4 DNAJC14 CRTC1 HSP90B1 GLP2R MAPKAP1 GNB3 RPL29 EEF2KMT PPP1R16A KDM1A SLC75A1 BTBD10 NPIPA9 HNRNPH1 PDK4 WRN MTRFR COX14 TRIM4 FRAT2 ARL3 NOP53 ACTG1 ICAM1 IFI6 PCCB TDRD7 GHDC ATP8B4

Column: tjb-47-06-393_1_Table_S3.xlsx-S3D-S3D_SARS-CoV-2_Unique_List
Genes (275): PEX39 SERPINA3 ARPC4-TTLL3 RNF149 NDUFAF4 PPP2R2A LOC122513141 FAM228B TMEM164 GNL3L CEBPD JADE1 CERK KDM1A PSME3 DNAJC14 LPIN1 RRBP1 DOCK10 SLC38A6 SKP2 HSPH1 UQCRB TSC22D3 PRPF40B TRIM4 EDN1 GLP2R NPIPA1 PIK3R4 NIF3L1 CD40 CDKN2C EIF3L NIPA1 HOMER3 DEMA1 SAFB RPS10 RPL29 HSPA5 METTL21A STK16 TEKTIP1 CLSTN1 HCN2 ACACA GPRC5A ETS2 ARL6 KLC1 SSB SLC37A3 PIGH KLHL21 COL5A2 MSH6 MRPS18B AGR2 SURF4 GATAD2A IRF7 SEC31A SLC75A1 PSRC1 TRIM34 EEF2KMT TRIP6 GARIN5A CIT BBIP1 DDX60L SAT1 GHDC SLC6A6 CP VCF2 PLEKHG2 ATP8B4 RANBP1 LARS2 RTN4R SLTM BCAM FUOM PNMA2 DIS3L SGK2 AKAP12 LRRC20 HEXD DUSP4 COPRS NSMF NPC1 C19orf33 INPP5E STOML1 LRFN4 FMC1 TYMP RREB1 TDRD7 HSD11B1L MED20 FGA NPIPA9 TCP1 ATP9A DYNC2I1 CYP24A1 LAPTM4B EIF3F MYCBP2 NFYC JARID2 RUVBL1 PRAME MORC4 LAMB1 AJUBA SENP2 COCH SPIRE2 AMH PLEKHM1 NCAPG2 MED15 FDXR TP53I11 MCOLN1 CA12 PEX6 GSDME MTX1 ZNF219 MFSD8 MZF1 HR RPL7A LBH KRT18 NEIL2 EXD2 SLC25A20 ATP9B ID1 FIZ1 FA2H PDK4 CDC42BPA RARRES1 THBD RNF121 QSOX1 KRT4 HMGN1 GTF2E1 BCL2A1 AMIGO2 CAV2 RNF185 FGB DPP7 LAMC2 CKAP4 POLE4 PDCD11 DAZAP2 ARF6 NTRK3 HERC6 RAD54L WRN RBP4 PAIP1 PTPRM SULT2B1 CCDC150 RTEL1 PACSIN3 HSP90B1 MYO1E ZNFX1 MTA3 YTHDC2 ABCB8 ZNF250 ARL3 RAP1GAP NAAA NCKIPSD CLDN1 MARVELD1 FRAT2 NNT GNB3 CBS GPANK1 RPL7 RPL32 VEGFA ZNF274 H2AJ MAP3K11 ZNF566 TERF2IP TIMP4 TERF1 TNFSF12 FHIP1B USP40 TGM2 FXN DGCR6L THOP1 RHOBTB2 MAP3K9 TNK2 IFT172 SMIM11 SAMD9 ACOT8 PDIA4 POLR2J3 RBM19 CYB5A CCL20 ADI1 SNORC SPA17 FANCI MRPL57 CAMKK1 BEX3 FBXO41 ADCK5 EIF2AK2 SUSD2 PCED1B SH2D3A HERC5 GALNT11 DNAAF10 KRT8 ALG1 ANG MED17 DHX36 C3 FNBP4 TRIM14 TMEM79 EXOG PPP1R8 DPY19L3 COX14 MB HMCES PGPEP1 SARNP TP53BP2 HSPA2 TGFB1I1 PDHX IGFBP3 PDCD6 TMEM97 PAQR5 ZZEF1 ATMIN MAPKAP1 LRRC28 CDH1 MMP17

Column: tjb-47-06-393_1_Table_S3.xlsx-S3D-Unnamed_5
Genes (274): RREB1 HMGN1 ID1 SERPINA3 HSPA5 HOMER3 LRRC28 SSB HSPA2 TGFB1I1 POLR2J3 PDHX VCF2 ZNF219 ARF6 JARID2 MMP17 NIPA1 KLHL21 KLC1 TIMP4 DDX60L DUSP4 RPL7A POLE4 CDKN2C MCOLN1 FA2H FRAT2 CP EIF2AK2 ZNF566 TGM2 RUVBL1 TMEM164 PNMA2 PDCD6 RNF185 TRIM4 FGB PDCD11 QSOX1 GNL3L DNAAF10 SLC75A1 EEF2KMT IFT172 TP53I11 LAMC2 SEC31A MRPL57 NDUFAF4 LRRC20 CYP24A1 LAPTM4B BBIP1 MFSD8 LRFN4 RARRES1 TRIM14 THOP1 MTX1 RBM19 CKAP4 TRIM34 NEIL2 CA12 WRN ACOT8 FGA MYCBP2 CIT EXOG CEBPD NPC1 SAT1 ANG PSRC1 SAFB RAP1GAP SENP2 EIF3F STK16 STOML1 DEMA1 C3 USP40 CAV2 TDRD7 INPP5E H2AJ RPL7 MORC4 SLC37A3 TNFSF12 TERF2IP PACSIN3 DNAJC14 TNK2 GSDME RNF121 TSC22D3 PCED1B SLC38A6 RPS10 LAMB1 DHX36 FAM228B TYMP RANBP1 UQCRB DPP7 KDM1A KRT8 KRT18 SUSD2 MAP3K11 BCL2A1 GPANK1 NPIPA1 AJUBA MARVELD1 SARNP PDK4 RAD54L ABCB8 RNF149 NCAPG2 SPA17 MAPKAP1 SKP2 MZF1 PAQR5 NCKIPSD SPIRE2 SURF4 GNB3 JADE1 YTHDC2 HSP90B1 TMEM79 NIF3L1 CCDC150 LARS2 GHDC ALG1 NNT ACACA GALNT11 PRAME SULT2B1 MED17 PLEKHM1 ARPC4-TTLL3 MSH6 ZNF274 EDN1 HSD11B1L HERC5 NAAA MYO1E GPRC5A FXN BCAM ARL6 SAMD9 ARL3 COPRS NFYC PIGH PRPF40B AGR2 CAMKK1 KRT4 PTPRM ADI1 SGK2 FNBP4 DAZAP2 ATMIN GTF2E1 CLDN1 FDXR SMIM11 SH2D3A CD40 COCH FHIP1B PEX39 THBD ZNF250 DYNC2I1 HERC6 ZNFX1 SNORC PAIP1 CERK CLSTN1 CDC42BPA FMC1 METTL21A PEX6 TEKTIP1 RTEL1 ETS2 EIF3L RRBP1 RBP4 LBH NSMF DOCK10 DGCR6L CBS SLC6A6 FUOM PDIA4 HMCES FIZ1 VEGFA TCP1 COL5A2 MAP3K9 GARIN5A NTRK3 CCL20 FANCI IGFBP3 TMEM97 AMH BEX3 PGPEP1 TP53BP2 CYB5A PLEKHG2 COX14 AMIGO2 ATP9A HR RTN4R PIK3R4 GATAD2A TERF1 NPIPA9 SLC25A20 PSME3 DIS3L RHOBTB2 ZZEF1 DPY19L3 IRF7 FBXO41 EXD2 MRPS18B TRIP6 RPL32 MED20 HCN2 GLP2R LPIN1 MTA3 RPL29 SLTM AKAP12 PPP2R2A MB CDH1 ATP8B4 HSPH1 PPP1R8 MED15 HEXD ATP9B ADCK5 C19orf33

Column: tjb-47-06-393_1_Table_S4.xlsx-S4A-S4A_SARS-CoV-2_blood_DEGs
Genes (1453): NDUFB10 GUSB CTSB PPP1CA SULT1A4 MADD ATG16L1 GARS1 DYNLT3 ATP5MJ IFIT5 BCKDK GATA1 SNF8 CDK11B CST7 TMEM258 MRPL53 GSTM1 ZFYVE28 MDH2 SLAMF6 TSG101 ANKRD54 S100A10 UQCRH PTRHD1 PPP2R5C NRROS ATP5MC3 SYNE2 BPNT2 LTAP1 GABARAP KIFC1 GRINA PDHB MAML1 VPS29 PSMA1 GABARAPL1 TIMMDC1 ZNF335 ANKRD49 MPND ASL TMEM115 TMED9 TCN2 MAGT1 SLC46A2 ANKRD44 CLDND2 OGDH RAD21 RCHY1 LGALS3 ACTG1 PLEKHA1 SYTL2 TKTL1 PCF11 ATXN10 PALM2AKAP2 TPX2 KLF12 TMEM147 POLR1D SPTLC2 ARHGAP25 PRDM1 MTCH2 INTS4 RUBCNL TIMP1 SH2D1B TRIM62 RMDN1 GLB1 UPP1 BAK1 MRPL51 HIVEP1 MYBL2 VSIG4 ZBTB10 ZNF207 DESI1 PUM2 ACVR1B ALCAM MAGEE1 SMU1 NECTIN2 ZNF451 ARRDC3 SH3GL1 KCNA3 PHKB DMPK RNF7 CCSER2 MT1E FAM234A TSPOAP1 SCAMP2 DDX41 PLP2 TRERF1 BLTP2 LNPEP PPP2R2B PHC3 MIDEAS AKAP17A HMGB3 NR1H2 MRPS15 ME2 SCAF8 DNAJA2 HEXB NPC2 GYS1 NADK2 FKBP1C ANKRD12 SENP6 CD1D UBL3 PIGS RNF38 COL18A1 GLRX3 MGME1 COL6A2 AHDC1 COX15 PPP1R15A ORMDL2 ARID4A TMEM69 ASB6 JAK1 LONRF3 UBE4A CDC20 SLK CPA3 RUFY3 S100Z KDM2B DYRK1B PEX10 OTUD3 EMB CYBRD1 DDB1 SIVA1 MILR1 CYTH1 SKIC8 GFM1 PPP1R16B RABGGTA PSMD2 ATXN7L3B TFDP2 SLC24A4 PRPF39 HAUS1 MPP1 E2F2 SDHD CLEC12B DCAF15 MATK SLC43A1 CCDC186 TNS3 CNOT6 TP53I3 SEPTIN7 UBR1 KPNA4 HNRNPAB KIR2DL3 TBCCD1 MLLT6 TIMM10B PSMB6 GLCCI1 EIF4E2 SUCLG1 ALAS1 KIF21A SLC4A2 SYNE1 CLP1 BRD7 TPM2 VPS35L RUNX3 NDOR1 MAF CDCA5 FAM13B ORAI1 IMMT MTHFD2 C16orf54 GK5 TOB1 HDAC9 EWSR1 PCNX3 YY1 C1QB DNASE1 RPS6KA3 DFFB PTPN4 TSPAN4 HSD17B4 EGLN1 ACAA2 ASGR1 ZNG1F OAF ITM2A ZNF91 VAMP2 KANSL2 THBS3 CMC1 ERH CRIPT PGM2 MMP24OS TSHZ1 ACER3 EIF1 POLR2G ACTB NOL4L SRPRA ZFYVE26 HK1 CRTC2 TMEM205 CLCN7 NCBP2 PARP15 PPP1R2 ABCD1 DOK1 ATP5F1A PLK1 DDI2 SLFN11 BAG5 SNX10 TTC17 SLX1A ARPP19 OS9 ACSS2 RAB13 PPP1R12A CSTB TMEM131 RAB14 BUB3 SNRPG MRPL15 ST6GALNAC4 RIPOR2 FCRL6 TCP11L2 KIR3DL1 ENO1 CEP104 ACP5 BMI1 MARCHF9 SNX29 TUBG1 HIVEP2 EXOSC4 TSPO CLPTM1L PSMA6 CHD6 RRAS EXOC2 NDUFV3 UBE2N SLC37A2 IFI27L2 AUTS2 CCL5 EOMES BOD1L1 ERN1 RHOF PHF20 MGST1 KCNK6 SERPINB9 CEPT1 EMC8 SMCO4 ACO2 HDLBP LILRB4 VPS25 ANKRD36 NETO2 EDEM2 TWF2 SMARCC2 TNFRSF18 USP53 CPSF4 SRI E2F1 KRAS ISOC2 PLCB3 NDUFB3 GMPPA CMTM7 COPS3 PGK1 TANGO2 MKI67 ANKRD36C SNX12 CREG1 MICOS10 SF1 KLHL28 COA4 ZDHHC5 PTGDR MFSD2B MXD4 RETSAT LTBP4 PDIA5 FKBP15 STAG1 PMS2 SCIMP ZNF324 MAN2A1 FBP1 JADE2 SIGLEC16 MRPL18 UBE2E1 ASB8 DMWD MLST8 ECHDC3 SAPCD2 DNAJB12 ZXDA GPS2 ATP11B PSMD8 YTHDF2 COMMD5 PCK2 S1PR4 BCAS2 PDZD4 ACCS COMMD9 TFAM ZMAT5 PACC1 NOC4L LIPA TRIM7 TMEM106C RTL6 FBXL17 PRRC2A RNH1 WBP11 P2RX4 USP20 COASY PLD4 RALBP1 TMTC2 BAG6 RPS17 RPN1 C1orf21 VPS33A IFI27 ZNG1A GTF2H1 IER2 TOR3A STK10 CPED1 CMAS HEXA MYD88 BST2 TMEM256 ZFR SECISBP2 EIF6 SMAD4 TRPM2 UBQLN1 NAP1L5 RRAS2 ORC2 SRSF8 MBTD1 CDK13 SMURF2 LYPD2 PRDX5 PRKCB AAR2 AP2A1 NOL3 NECTIN1 FN1 SRD5A1 PA2G4 TBC1D4 CHKA EIF4H COMT APMAP LTB4R IAH1 NRG1 NAA80 AGAP1 SNPH PIGF TMEM106A RSF1 SNX19 ASXL1 RCBTB2 DMXL1 RIC1 LTA4H POLR2E PMAIP1 ARMCX6 CD226 CCT8 RIOK3 POLR2F PIK3CA ZHX2 MTERF2 CA11 IDH1 TMUB1 SSNA1 PRPF38A PAPOLG TGFBR3 ALDH1A1 STARD3 THOC6 TPMT RBM39 NUBP1 GSTO1 ADA2 CIAO2A COPG1 ERO1B HAT1 RPS19BP1 MAN1B1 RPP30 ADAP2 IKZF1 IL7R SLC39A11 LHPP IKZF3 GADD45B MIURF CD300LB MARCHF7 SPON2 TOB2 TCEA2 CLASRP IDH3G CXCL8 UBE2E2 TNFSF10 DYNLL2 STAT4 SBDS PRSS57 CSNK1G2 PPT1 SNAPIN SCML4 SDE2 RBM4 GZMB MS4A2 RPAP1 TMEM144 DNAJB14 G3BP2 RHOA ZNF266 C6orf47 FGD6 FAM199X CBFB RPRD2 LIMD1 TAX1BP3 TRIM26 PBXIP1 FLVCR2 POLDIP2 HUS1 HECA COG5 SFSWAP DHRS13 VDAC1 STX10 STT3A CRLS1 CAPN2 PEPD SNX20 MGST2 ZBTB2 OTUD5 IDS WASHC5 CCT5 DGAT1 MYOF ZBTB40 ELOB TMEM165 THAP1 CPSF3 BRD8 DDOST UBL7 DOK2 GNS CARNS1 RPN2 SNX3 PHAF1 POMP ARMH3 NACC2 CHFR IPO7 PEAK1 SPTSSA SRRD UNC50 GNPTAB ABCA2 CWF19L1 YY1AP1 COMMD3 MICU1 PCNX2 NAA20 SEMA4C L3MBTL3 PRR5L KDM5A GALK1 ATP6V1B2 PRR11 IP6K2 SLC25A42 ETHE1 ZNF808 PPIP5K2 ATP5F1C CD247 ZFPM1 SETD1B KIZ KMT2A PSMB1 TAGLN2 TUBE1 LDHA DECR1 SPAG7 YARS1 TIRAP ARL4C RUSC2 ZNG1B MAPK6 FOXN2 PPWD1 RHBDF2 EDRF1 KLRK1 MIF4GD CLCF1 RALGAPA1 YIPF3 CRY1 CAT PGAM1 ANXA7 DUSP2 SDHC UQCC4 ZBTB25 MEPCE PARL IK ATPAF2 MRPL36 GNLY SQLE DGKZ SEC11A RFTN1 E4F1 COX7B CD86 ARHGAP12 GIGYF1 KDELR1 ZNF574 GPX1 KCTD10 NIPAL2 LRPAP1 CNPY4 SMARCD3 DEFA1B APPL2 MFSD11 ZNF148 POM121C TBC1D10A PHF2 SPINT1 RC3H2 BECN1 DHRS3 OTULINL M6PR TOMM5 RAD23B EIF4G1 ATP5MF ALAD POLL GDI2 FYB1 ABHD15 ZNF831 LAIR1 ARGLU1 RARG IL18 AKR1C3 AP3M1 YWHAG S100A4 ATP5F1B TBC1D22B COX8A SNX8 PNMA1 RPS27L YIF1B PSMA5 UQCR10 IFNGR1 SSBP3 NIBAN2 OLA1 EIF4EBP1 CHST13 RETREG3 COPG2 DNAJC25-GNG10 VKORC1 TPP1 PNKP AP1B1 PPFIBP2 TM9SF4 RNF144A MVD FAM229A COX5A NDUFA7 PRDX3 SURF1 TBCB CYB5R1 SEC61B SMIM15 RNF181 KLC4 SNX17 ERLIN1 DBI DCAF6 LOC128706665 WIPF1 EZH2 NDUFS6 RHEB RAB11FIP4 SNX1 SYNE3 STK11IP DOP1B MED30 CFL2 SH3BP5 TTC38 RNF216 PSMD13 MPV17 ARSD RPF1 SP110 ID2 DBNDD2 TFCP2 LLGL2 KCTD5 ARID5B ETFA ATP6V0A1 S100A6 LTN1 CRBN ATP1B3 CNNM3 SLC2A6 SQOR DENND11 ME1 TK1 TMEM208 DCAF1 ZNF264 ABRACL PRMT5 COX6A1 SAMD3 LANCL1 WNT10B ATP6V0A2 TSPYL1 TRAF1 IKZF2 RENBP NMUR1 CCL4 PCTP PRDX6 ARMC10 RESF1 KLRC4 MINK1 PAFAH2 PDSS1 C11orf98 PYHIN1 GATA3 PCSK7 TRA2A ARID4B CLEC12A CLSTN3 NOP9 RAMAC RCC2 HSF1 HTATIP2 NDUFB1 CCDC88B NUDCD3 GATAD2B CACNA2D2 SLC25A11 NDUFS2 PSMD3 FGD3 PLD3 CBR1 MRPL40 CRTAP CHST7 USP3 LUC7L3 SEC61A1 RASSF1 VAC14 TPK1 POFUT2 SETBP1 HNRNPA0 CERS5 MAP2K7 MIEN1 LHFPL2 ATP5MC1 CENPW MRPL55 GAPDH POP7 PSMA4 NOAZFP SRP54 CASP1 RALA TAF7 ZNF830 FCGR3A VGLL4 LOC102724200 UBA1 RBBP6 FBXL14 PPARGC1B POLK FAM89A ELK4 PFDN6 PIN1 TOP1MT CS APOBEC3D STK39 NDUFAF3 NFE2 FLYWCH1 SLC9A9 NAA38 NUDT4 KIR2DS4 DDX6 IKBKE CEBPA KCNE3 TIPE2 ATP5F1E PTGDS GNPDA1 RABGAP1L PDIA6 AGPAT2 CHST2 HPRT1 ADGRG5 ITFG1 STING1 KCTD12 KIAA1143 EIF2AK1 TSC22D4 RGS6 ACIN1 BDP1 RASA2 ATF2 GIMAP8 UBE2L3 TTC16 ATP6V1D TTC3 GASK1B SUMO3 PSMB3 AIMP2 EPM2AIP1 AP1S2 RNF166 GPBAR1 ITPRIPL1 RSBN1L CBLB GOLGA2 AHCY MSR1 IQCN XCL2 ABCB1 HM13 AKR1A1 ZNF600 SLC25A29 TTC39B INAFM1 HECTD3 HLA-DQA1 BMF CKS2 TRIM59 USP25 HLA-F MRPS12 MGST3 SCARB1 CHST12 LPCAT3 KAT6A NSD3 NFAT5 TRAF7 FGFBP2 ING3 ZNF365 QTRT2 ZBTB4 MOAP1 TNFRSF10D PRKAA1 ERP44 SLC35B1 ATF6B GNPTG RBM48 FCN1 CDC42SE1 WHRN TARDBP GAA SOAT1 CTNND1 CLTA GTF3C6 CCNJ DHX35 ZFP90 COA8 CDC42BPB NFATC2 IFNAR2 TOM1L2 YPEL1 S1PR3 CZIB GRAMD4 APH1A DYNLL1 EHD1 CNOT6L GTF2F2 HCCS HDGF PTAR1 PDLIM5 TNRC6B FH HERC2 HDC ARB2A ELOC GOLGA7B PDK2 PLD2 BTG1 MRPS10 CAPRIN1 RIOX1 AAK1 HLA-E EPHA4 RFFL C2 CTSZ DCAF16 UBAP1L TBC1D17 SLC39A7 MRM2 WASHC3 ROGDI SIL1 DPYD C14orf119 TMEM126A ZXDB GET3 GLOD4 GNPAT COMMD1 SRPK2 TBCC PDIA3 CD244 ST14 SYS1 EXOC8 SYTL3 DRC2 PAPSS1 SIGIRR HCFC1 SEC13 ATP5PF SRRT ATP2A3 MRPL21 PLA2G4A MAU2 CCNT1 ATP6V1F TSEN54 NSUN2 PGGHG NCEH1 GCC1 MRPL33 SRP72 GLE1 FCRL3 DHCR24 UBE3C PKD1 MECP2 CFAP410 N4BP2L2 STK38 PTCH1 COX6B1 MAN2B1 FYN SMS CDK17 B3GAT1 PHF1 DDX21 HVCN1 GNL1 GPR183 SULT1A3 HIGD2A DNAAF2 CAMP ARPC1A PSMB7 SLITRK4 ZSCAN25 ADAM15 PIGT PPFIA1 YRDC PTPA NDUFS4 ARHGAP5 CREBRF MRPL30 DENND1A KLF2 NRM ASPSCR1 KCNQ1 MRPS18A FBXO33 CEP85L AXIN1 C1QC HADHB PHTF2 MON1B AKNA FAM20C FOXP1 MAP1S C2orf69 S100B MRPL49 XPC PSMA2 PYCARD SMAD7 PLOD1 KCTD3 MRPL27 THRAP3 SLIRP TRAFD1 ZBTB1 AJM1 NEU1 ENO3 NANS CAMK2N1 TTC22 UNG SULT1A1 CWC15 AHCYL1 SLC25A5 SMAD3 URM1 ATF4 FADS1 MCFD2 KIF2A TSLIG2 PLEKHM2 RPUSD2 CFP ANXA5 ANXA4 BCL9L CREBZF SCPEP1 RELA SUMF1 MRPL47 MGAT1 G6PC3 CHID1 MYDGF XXYLT1 CHCHD1 HSD17B10 STAU1 TIMM23 TMED7-TICAM2 RGS1 KIF21B CNP LAMTOR2 POLE3 SELENON NDUFB5 TMEM179B ARFGAP3 TTC27 RBBP8 TPI1 ARHGAP4 ASGR2 PSMA7 PLXNA3 SYNRG SEM1 BRK1 COPS2 PSMD14 TBC1D2 RRAGA FUCA2 TFEC LSM14A DHRS4 SLC71A1 COPB2 OAS1 FGD2 UQCRC2 BLVRA CTSC ATG101 ECH1 RAN ZNF292 BNIP1 CCNA2 IL2RB WDR13 AGFG2 TRIM33 UROD DUS1L CNN2 GMDS RBM25 ZNF839 SIDT1 CRIP2 GTF3C1 SOX13 CAMK1D EMC7 TXNRD2 NDUFV2 FIBP TMOD1 REST DPP3 ACBD5 TOPORS KIAA0930 RSBN1 KIR2DL1 PSMG2 SERPINB6 FAM76B CAMK2G LEMD3 ARPC3 NARF NCR1 TLE5 TNPO1 NUDT16 TPRG1L THG1L PCBD2 DYM AP1S1 ATP10D PARVG UBE2C CDK5 ARHGEF9 FHL1 LAP3 DCP2 IRF8 C1QA ATRN CIC WWP1 MKRN2 PTDSS1 TSHZ2 NR2C2 BAX PPP6R3 TMEM11 CCDC159 TMEM222 ACAD11 RNF14 ALDH9A1 PRPF38B UBE2S S1PR5 MBIP NTSR1 SLC50A1 ALDOA TNFSF8 ATOSA RNF139 KBTBD4 ANXA2 ZNF83 PPP2CB TBX21 SKI SLC27A3 DPM2 TOP2A LMO2 DIP2A POFUT4 ASXL2 TMEM121B FOXO1 NDUFB9 SRP19 ADRM1 HPS4 DNAJB9 GNL2 LGALS1 CBX7 AHNAK DCUN1D4 RFX5 SLC16A1 DUSP7 PREB ICAM3 KMT2E GRK2 CDKN1B NKG7 CBR4 CBX4 GHITM JAGN1 LSS TMEM150B MRPL28 AMD1 SH2D2A SCAF11 ATP5PB DROSHA CCNB2 UCHL3 CD99L2 LGR6 GMCL1 CDK9 CALCOCO2 TRAK2 NME2 SLC39A6 ATOX1 GANC IFNG PSAP STYXL1 FBXL3 COQ5 PRDX1 RASGEF1B KLRG1 OSBPL7 MEF2C KIF22 ZBTB39 DCTN6 VAMP8 KLHL18 CLC PRXL2C SNTB2 KLF16 STX12 MRPL16 RSPRY1 SDHB PLCD1 DSTYK AGAP9 NUP62 KARS1 PSMD4 ACTR5 TCN1 FABP5 AGAP2 NSG1 KLRB1 PSMD11 HADHA TWF1 AMDHD2 MSRB2 AP2S1 RAB20 MRPL37 UBAP1 ACLY CYFIP1 FXYD6 JAK2 RPE FBXO32 VPS13A PRAF2 PMVK ERLIN2 OGFR TMF1 EDC4 VPS26B SCD GXYLT1 TXNDC5 SORT1 EPC2 TYMS NEK7 DEFA3 UQCRC1 DUSP3 SFMBT2 GFI1 ADAM9 BABAM2 TOX BLOC1S1 NT5DC2 ATP5PD GDE1 PLEKHG3 SIGLEC11 CDKN1C DHX9 UAP1L1 EIF1AD TMEM60 WAC CES1 ZNF770 CYC1 KRR1 HAVCR2 NKIRAS2 ESCO1 RPL26L1 TOMM22 PDGFD PKM ATP13A1 TMEM181 RCE1 YBX3 TUBGCP2 ZC3HAV1 FBXO34 THUMPD1 MPV17L2 LRIG1 PLEKHF2 ENO2 MARCKSL1 OXR1 SNX11 SLC1A5 NHERF1 PNRC1 COQ10A SLC44A2 PCCB SLC1A7 SUB1 CD47 NDUFA6 MYBL1 CCDC88C GART PRDM4 SLC43A3 YIF1A NAGA

Column: tjb-47-06-393_1_Table_S4.xlsx-S4A-Unnamed_5
Genes (1452): MYDGF LAIR1 NUDCD3 KARS1 ATP6V1F CS MRPL27 NR2C2 TOMM22 UBE2L3 CLTA ARHGAP4 RNF14 RIOK3 ECHDC3 GNPDA1 TSPAN4 DHCR24 TMEM121B KIF21B RPAP1 KIFC1 DOK1 PGM2 CHFR CBR4 ETHE1 KLRB1 CBLB MAPK6 RABGAP1L KLC4 KIR2DL3 SORT1 ELOB G6PC3 PAFAH2 MINK1 SNRPG PAPSS1 SLAMF6 BAX GART ATP5PB PDHB ITFG1 GFI1 MRPL36 GCC1 ACIN1 PIN1 NDUFS2 SCIMP C6orf47 USP20 LTBP4 ALDOA ANKRD36 PCSK7 RABGGTA AJM1 OLA1 MGST2 TRIM26 RSBN1L DCAF16 AKAP17A ATP6V1B2 RARG LANCL1 IFIT5 MFSD2B ZBTB2 COPG2 ASGR2 MS4A2 INTS4 BCL9L MCFD2 TRERF1 ATP10D SLIRP TSPO UBE2C PTPN4 CREBZF TIPE2 SLC1A5 C2 BLOC1S1 GSTO1 TWF2 MRPS12 CASP1 ENO2 WNT10B PLP2 ATP5F1E STX12 APMAP LGR6 MYOF HLA-DQA1 LRPAP1 UQCRH TRIM59 TPP1 CLCF1 GIGYF1 XCL2 CST7 TRAF7 DHX35 LRIG1 NSD3 SPINT1 EXOC2 CHST12 LEMD3 ARHGAP5 PRDX1 TPI1 LHFPL2 STX10 GYS1 RBBP8 VPS13A SEMA4C CLEC12A YIF1B SOX13 PSMA1 TMEM69 AMDHD2 TOR3A SDHB RAB13 MIEN1 TP53I3 EIF6 KCTD10 AUTS2 TAGLN2 MRPL55 DNAJB9 DBNDD2 SNPH NMUR1 SP110 MILR1 FAM20C TMEM256 ING3 CFP MGST1 CWF19L1 AKNA PSMD4 MRPL33 SLC37A2 S100A4 RNF139 ARGLU1 CCNJ ATP5F1C ERLIN2 TCN1 ANKRD49 KIAA1143 SLX1A CLSTN3 SLC25A42 ATP5MJ IRF8 ACTB RHOF MAU2 ORAI1 BLTP2 LTAP1 APPL2 AP3M1 TBC1D2 MRPL18 PCTP MMP24OS FYB1 TSPYL1 UBL3 DYNLL1 PTCH1 POLK ZSCAN25 CREBRF SYNE2 PRDX3 ANKRD36C RALGAPA1 DCUN1D4 SSBP3 GASK1B RAB14 FIBP AHNAK APOBEC3D ITPRIPL1 RIOX1 ANXA7 PPP6R3 NECTIN2 GNS YIPF3 SLC1A7 CFAP410 RC3H2 ISOC2 SCARB1 AP1B1 RHOA RNF181 ROGDI POMP NOAZFP TSHZ1 ARHGEF9 DNASE1 PSAP PYHIN1 AHCY ATXN7L3B KRR1 CCDC88B ZNF831 EIF2AK1 CNPY4 FYN RALA CLCN7 DDB1 KLF16 UROD NRG1 GPR183 VPS35L DUSP2 DMXL1 SNAPIN CDK5 TNPO1 PPFIBP2 NKIRAS2 ERO1B PRMT5 TSEN54 UBL7 ATP5F1B TTC17 KIR2DL1 AGAP2 CALCOCO2 ASGR1 RRAS PPP2R5C SEC11A ABRACL EDC4 RUBCNL PRR11 TARDBP TOX RBBP6 DUSP3 RNF216 PPP2R2B LHPP SMCO4 TOP1MT CA11 ATP6V0A2 GLRX3 SKI KDELR1 TMEM144 PCF11 XXYLT1 NIBAN2 HK1 B3GAT1 CDC42SE1 VAMP8 VAMP2 BMI1 TMEM179B YBX3 EIF1AD KLRK1 C1QC SBDS TNFSF8 ACTG1 IL2RB MARCHF7 MGAT1 RPS27L NDUFB1 ZNF839 GLCCI1 CDC20 IPO7 RBM48 TBX21 CRIP2 OSBPL7 RPP30 COMMD1 PHF1 CEBPA WBP11 EIF4G1 ZBTB25 DROSHA UBE4A UQCR10 CSNK1G2 TOM1L2 LSM14A FOXO1 COL18A1 OTUD3 FAM13B DCAF1 GLE1 GABARAPL1 VDAC1 RNF7 EDRF1 MRPS18A FBP1 JADE2 STK11IP BRD8 EGLN1 EMC7 ASXL1 BNIP1 TRAF1 AGAP1 HVCN1 SEC61A1 PGK1 GRK2 ARB2A EPC2 NACC2 ERH TCP11L2 PPP1CA SH3GL1 IFI27 CPED1 PCK2 SLC35B1 C1QA CD247 WIPF1 TAX1BP3 TRPM2 ZDHHC5 E2F1 CNN2 ALDH1A1 DOK2 SYTL3 TMEM115 RPRD2 OGFR KCNE3 TSC22D4 HUS1 MIDEAS CLPTM1L ABHD15 TKTL1 DNAJB14 PNRC1 SRD5A1 CD300LB SIVA1 BAG6 PPARGC1B PSMB3 GDE1 MARCHF9 SMU1 CBR1 CPSF3 GNL2 DMWD SLC25A5 SDE2 PACC1 CNOT6 ZFYVE26 CHKA TIMM23 WASHC5 GZMB SRRD TUBGCP2 DHRS4 NOP9 SCPEP1 MTERF2 UNC50 COMT PHF20 SNTB2 TBCCD1 RMDN1 POLDIP2 CHST13 EMB NETO2 POLL TMEM222 HIGD2A CTSC AGAP9 DYM VPS33A SNF8 ZFPM1 ANKRD54 SNX19 POFUT4 ESCO1 MPND PLCB3 HNRNPA0 HADHA GAPDH LTB4R NAA38 ITM2A LGALS3 NAGA CDK13 CYB5R1 NEK7 TBCB CLASRP COMMD5 CCNB2 MYBL1 ARMH3 HSD17B4 PEPD MSRB2 DFFB PLEKHM2 SLC43A3 TMEM258 SRRT SCAF11 PSMA5 AAR2 RENBP OTULINL NOL4L SLC71A1 YY1AP1 RETREG3 GTF2F2 ANKRD12 GET3 DDX6 MADD NPC2 PSMD8 PARVG ORMDL2 SLC25A11 VAC14 PRPF38A ATP5MC3 ATPAF2 TPRG1L DDOST CMC1 SELENON USP25 NFE2 DYRK1B ATP5PF STING1 SEC61B PPIP5K2 PSMA6 HPS4 MLLT6 KCNA3 STARD3 TBC1D10A GATA3 DNAJB12 MPP1 RGS1 WWP1 TSG101 NDOR1 ENO1 VGLL4 RFFL CRLS1 CMAS SRSF8 JAK2 CCL4 PPT1 ACAA2 PYCARD GTF3C6 RBM4 GNPAT HERC2 FCRL3 SERPINB9 FAM229A RSPRY1 IER2 ZNF264 S1PR3 GFM1 ATF4 LUC7L3 CEP85L TOB2 PDIA5 HPRT1 TWF1 SAMD3 ERP44 MLST8 SLC43A1 KANSL2 UQCC4 HIVEP1 THAP1 DCAF6 HEXB RPL26L1 ZNF600 BTG1 NDUFS4 KDM2B FKBP1C ARID4A STYXL1 TMEM60 SCAMP2 SUCLG1 TMEM106A ZNF266 AP2S1 KCTD5 PPFIA1 ASL SMIM15 SIGLEC11 CBX7 EIF4E2 COA4 ZBTB39 RAD21 COX15 MON1B PLD4 SMARCD3 NKG7 KLHL28 STAG1 ALAD ZNF770 ME2 PRKCB ZNG1F NDUFB9 CPSF4 SCAF8 PRPF39 BECN1 HECTD3 PSMB7 ATOX1 DRC2 MRPL40 THUMPD1 CAMP BDP1 DUSP7 QTRT2 MICOS10 RIPOR2 MBTD1 SQLE UBE2N AGPAT2 SDHC GRAMD4 SLC39A11 PLCD1 SYTL2 SLC16A1 YWHAG DEFA3 DDX41 GOLGA7B COG5 HSF1 HEXA RPN2 AGFG2 TMEM205 RETSAT BUB3 PPP1R15A MTHFD2 IP6K2 MRPL47 S1PR4 ARID4B COPS3 POLR2E MRPL53 MAN1B1 ORC2 CAMK2G UBE2E2 RALBP1 PEAK1 ATRN PTPA MKRN2 CCL5 ZBTB40 POP7 LPCAT3 NADK2 SPON2 GSTM1 PSMD11 CEP104 FAM76B UBR1 GHITM OAS1 HDGF RPS6KA3 SETD1B MPV17 ARRDC3 SCML4 CCSER2 IAH1 REST PALM2AKAP2 GMDS UBE2E1 SULT1A1 NDUFAF3 PSMA7 TMEM150B BRD7 PLK1 ATP1B3 KIF21A MRPS15 KIR2DS4 PRDM4 CENPW NOL3 TRIM7 CRTAP M6PR FCN1 ZFYVE28 RFTN1 DCAF15 TBCC PHC3 CYBRD1 ATF6B PARL TPM2 LGALS1 FBXL3 CHST7 NDUFS6 KCTD12 HLA-F TRIM62 TMEM181 SKIC8 CBX4 THRAP3 ASB8 ID2 ARL4C POLE3 PPP2CB ZXDA DUS1L SPTSSA TFAM PPP1R2 CD99L2 YY1 PLA2G4A SNX20 SULT1A4 APH1A IK S100A10 SMARCC2 TFDP2 ACCS PSMA4 BCKDK CHD6 TRAFD1 TOP2A TMOD1 MEPCE STT3A WHRN CTSB FGD6 TK1 ZNF148 PFDN6 LAP3 POM121C LSS SETBP1 UCHL3 JAK1 USP3 TPX2 GATAD2B CKS2 COASY ATP5MC1 PGAM1 POLR2F EIF1 MAN2A1 ATP6V0A1 EPM2AIP1 SEPTIN7 KCTD3 COMMD9 MRPL16 FH COX6B1 MXD4 SRP54 DSTYK CARNS1 LIMD1 DPM2 ARHGAP25 PCCB HMGB3 DMPK ZBTB1 TOMM5 CYFIP1 SOAT1 PLEKHA1 YRDC RNH1 RPN1 DHX9 THOC6 GOLGA2 DGAT1 NSUN2 PTRHD1 LDHA ALDH9A1 COL6A2 KDM5A ZNF365 ALCAM BABAM2 NARF POLR2G TSHZ2 NFAT5 KMT2E RNF38 CMTM7 PPWD1 ZBTB4 PPP1R16B CAMK2N1 ACTR5 IKZF3 RPE MARCKSL1 PIGF ATP2A3 KLF12 RAMAC RAD23B TCN2 TIRAP SNX8 KRAS DEFA1B CWC15 SPTLC2 RAB11FIP4 GNPTG S100B EOMES IDH3G ARHGAP12 SDHD IKZF1 GATA1 S1PR5 AKR1A1 ACAD11 STAU1 FGFBP2 CDKN1B PSMD3 USP53 ASPSCR1 G3BP2 MSR1 PCNX3 AMD1 E2F2 XPC SFMBT2 ELOC PCBD2 VPS25 BRK1 RPS19BP1 COMMD3 PKM SLC4A2 INAFM1 MMP23B STK38 CDC42BPB RIC1 P2RX4 MED30 ZBTB10 PDIA3 BOD1L1 TBC1D4 CLEC12B CRTC2 AXIN1 HIVEP2 VPS29 TMEM126A LNPEP VPS26B FN1 SH3BP5 ST14 NRROS KIF22 MECP2 ZHX2 SEC13 BLVRA OAF UBE2S SEM1 SUMF1 RESF1 TNRC6B OTUD5 YARS1 RUFY3 COA8 TNFRSF10D ZNG1A PBXIP1 CCDC159 DPYD KAT6A PEX10 PDK2 RPF1 MPV17L2 ASXL2 AAK1 PHF2 EIF4H VKORC1 ATP13A1 FBXO34 SFSWAP MDH2 ADAM9 PKD1 MAGT1 ARMC10 TYMS LMO2 IKBKE PMVK ZXDB MICU1 ANXA2 SYNE1 ZNF207 ASB6 TMEM131 SLK DDI2 FCRL6 NOC4L MAF KIR3DL1 MATK CCDC186 CD1D GTF3C1 RHBDF2 NDUFV3 MEF2C TTC22 SQOR SNX10 PRKAA1 TNS3 EZH2 ANXA4 PSMA2 CRBN SERPINB6 ARMCX6 PRDX6 DENND1A GNPTAB SMURF2 E4F1 ATF2 FAM199X CEPT1 SPAG7 HDLBP GMPPA CCNT1 NME2 HADHB RASGEF1B RSBN1 FBXL14 PAPOLG WASHC3 UBE3C ERLIN1 SURF1 STAT4 EIF4EBP1 CXCL8 PLD2 TLE5 PLXNA3 NDUFB3 IFI27L2 ARFGAP3 HDAC9 CD86 CCNA2 EDEM2 PNKP CTNND1 FADS1 TBC1D17 MRPL30 PRAF2 KPNA4 CCT5 NCBP2 PDGFD CAMK1D COX5A UBAP1 RASSF1 CCDC88C TSPOAP1 ADAP2 STK10 RCC2 UQCRC1 SNX1 SMAD4 MRPL49 HNRNPAB DNAJC25-GNG10 NAP1L5 MOAP1 FKBP15 MRM2 AIMP2 SIL1 KLRG1 NDUFV2 IFNG RUSC2 RBM39 RAB20 VSIG4 RNF144A DNAAF2 TTC3 GRINA THBS3 HCCS MRPL28 SH2D2A TFCP2 ENO3 ALAS1 POLR1D DPP3 TPK1 TUBG1 CFL2 HLA-E GPBAR1 FHL1 TMEM147 NR1H2 FGD3 URM1 ZMAT5 CRY1 ADRM1 FOXN2 RUNX3 SECISBP2 MRPL21 LIPA PSMD13 TMEM165 ZNF830 CTSZ NDUFB10 FGD2 TSLIG2 SUB1 GLOD4 MYBL2 ADAM15 HAT1 C14orf119 PSMB1 FABP5 FXYD6 SRP72 ACVR1B ACBD5 KIZ SLC9A9 SLC46A2 TRIM33 SCD PTDSS1 THG1L MRPS10 ST6GALNAC4 NCR1 TMUB1 ELK4 TANGO2 EXOSC4 PHTF2 ACSS2 CIC LAMTOR2 ZNF83 WAC NUP62 MRPL15 DYNLL2 CAPRIN1 PRPF38B PA2G4 COX8A GARS1 IQCN PDZD4 HDC ACER3 DENND11 LTA4H RCE1 PMAIP1 COPG1 CAPN2 JAGN1 TFEC MFSD11 CHID1 CBFB EHD1 PDIA6 CYTH1 TRAK2 NDUFA7 CD226 LYPD2 PGGHG HM13 CLC IFNAR2 KCNK6 CCT8 PARP15 UBQLN1 SNX11 PSMB6 RRAS2 FCGR3A AP2A1 NIPAL2 CDK9 CAT TTC39B UQCRC2 ME1 IL18 TXNRD2 FLYWCH1 PUM2 BAK1 CACNA2D2 PHKB SUMO3 SLC25A29 COPS2 TCEA2 CRIPT SLC27A3 FLVCR2 ZNF91 C16orf54 DHRS13 GNL1 L3MBTL3 N4BP2L2 SAPCD2 ACLY HTATIP2 CDKN1C KLHL18 ETFA TBC1D22B CERS5 IDS C11orf98 TTC16 NUBP1 EXOC8 TOPORS GUSB MVD LOC102723407 PPP1R12A DNAJA2 SNX17 PRDM1 CNP C1orf21 TMF1 ICAM3 NRM RFX5 AP1S1 ZNF335 SRPK2 CD244 GABARAP FAM89A SRP19 GNLY CDK11B SNX29 FOXP1 BST2 FUCA2 BPNT2 STK39 RNF166 EPHA4 PHAF1 ABCB1 ATG101 POFUT2 PRSS57 NTSR1 PIGS ANKRD44 S100Z SLC39A6 MAML1 AHCYL1 ECH1 MRPL51 RCBTB2 BAG5 MGST3 PTAR1 GK5 ATP6V1D SLITRK4 ARPP19 HSD17B10 IMMT NUDT4 RPS17 KLRC4 PDLIM5 LONRF3 COQ5 SNX12 GTF2H1 GALK1 NT5DC2 ARID5B YIF1A YPEL1 CDK17 GPX1 PLEKHF2 TPMT LLGL2 SIGIRR KMT2A GLB1 TIMM10B PRRC2A ERN1 ZFR CNOT6L WDR13 COPB2 SMAD7 SF1 MAP2K7 CHST2 ARPC1A CYC1 OGDH RGS6 NDUFB5 FAM234A PTGDS FBXO33 CLDND2 PRDX5 ADGRG5 OS9 DBI CDCA5 UAP1L1 IL7R SNX3 ABCA2 PREB GIMAP8 EWSR1 BCAS2 SENP6 ACO2 ATP5MF AP1S2 ZNG1B ATP11B MBIP ATXN10 GPS2 PRXL2C PSMD14 PIK3CA MT1E NHERF1 KIAA0930 CSTB RPUSD2 PMS2 CLP1 PNMA1 ARSD PRR5L RBM25 ANXA5 ZFP90 DESI1 MRPL37 MAN2B1 MAP1S IDH1 TM9SF4 TMEM208 SIDT1 NSG1 DCTN6 DDX21 ATP5PD PSMD2 TNFSF10 PLOD1 RCHY1 COQ10A RAN MKI67 SLC50A1 AKR1C3 TTC27 PTGDR IFNGR1 DCP2 CREG1 SLC2A6 SYNE3 TIMMDC1 ZC3HAV1 MIF4GD HCFC1 TAF7 YTHDF2 CZIB TMED7-TICAM2 SLC24A4 PCNX2 NUDT16 KIF2A SMAD3 PLD3 ZNF808 TMEM106C HAUS1 TMED9 ABCD1 FBXO32 SULT1A3 DGKZ DYNLT3 DECR1 DOP1B ADA2 NAA20 NANS SYNRG NCEH1 CNNM3 SSNA1 GANC SYS1 PDSS1 GAA S100A6 RTL6 TMTC2 GMCL1 TGFBR3 UPP1 ZNF324 CIAO2A RRAGA NDUFA6 TIMP1 RSF1 MGME1 LTN1 IKZF2 ZNF574 DHRS3 ATOSA NAA80 ACP5 UBA1 COX6A1 SLFN11 ATP5F1A KBTBD4 COX7B TRA2A C1QB GDI2 SIGLEC16 AHDC1 CPA3 SLC44A2 TTC38 SLC39A7 TMEM11 SMS TOB1 ATG16L1 SH2D1B SRI SRPRA TUBE1 CES1 TXNDC5 GXYLT1 RHEB HAVCR2 NECTIN1 DIP2A OXR1 UBAP1L ZNF292 CD47 TNFRSF18 ARPC3 RASA2 RELA EMC8 CHCHD1 MTCH2 PLEKHG3 KLF2 MAGEE1 PIGT PSMG2 UNG FBXL17 LILRB4 C2orf69 HECA MYD88 NEU1 KCNQ1 GADD45B ZNF451 NFATC2 BMF
